Paper: PMC9266681
Gene lists read by software from the paper's tables and supplementary files (Rummagene). Names were converted to human gene symbols, whatever the organism studied; row order is not kept.

Column: ijms-23-06882.nxml--Gene
Caption: were exclusively identified, and 52 proteins were more abundant in HP-stimulated cells (Figure 1B,C, **Table 1**)  Currently known functions of the 83 selected gene-proteins regulated by HP (showed in Figure 1C). The list of proteins was previously filtered by exclusivity or abundance (log2(Fold Change)) > 1, when comparing HP vs. AMTAP2FDXRNDUFA6TJP2SAE1SLAMF7BAIAP2SLC25A20KRT14BZW2ACADSCRYABCD1CCLUHSLC16A3AK1SLC25A4ACADSBRECQLLIG3MFAP1TUBB2AMORC3SMEK1ATL2DCP1AACSS2CHMP5ATXN10WDR37COA3HLA-DRB1CCDC58HLA-DQB1CCL3HLA-BSLC39A7FADS2FBP2HLA-DRB5ITGAEPCCBDHX38HMGCS1PTPMT1HLA-CRNF17GNPDA1DEFA3PPCSDCDATP5EDHRS4HDDC3SETD3POLE3FDPSUBE2G2KRT1RDH11CHMP2AAZGP1AGPAT3DAD1C11orf54CD1AKRT10CYP51A1LSM5DTX3LGABARAPBAG5ABCD3NUTF2RBM10TIMM8ASAMSN1PTRHD1KRT9HSPA6
Genes (80): TAP2, HDDC3, DTX3L, HLA-DQB1, ACADS, HLA-B, AZGP1, ITGAE, ACSS2, RECQL, HLA-DRB1, RDH11, DAD1, CCL3, DCD, SLC39A7, MIX23, DEFA3, ACADSB, DCP1A, HMGCS1, HLA-DRB5, PCCB, BKGD, ABCD3, SLC16A3, BAG5, SLC25A20, RBM10, FBP2, CD1A, GABARAP, NUTF2, FDPS, KRT10, CYP51A1, TIMM8A, BZW2, COA3, MORC3, HSPA6, ATL2, PPP4R3A, CRYAB, ATP5F1E, AK1, FDXR, GNPDA1, CD1C, SLAMF7, FADS2, PPCS, POLE3, LSM5, RNF17, SLC25A4, DHX38, SETD3, TJP2, MFAP1, ATXN10, LIG3, BAIAP2, UBE2G2, SAE1, CLUH, TUBB2A, CHMP5, WDR37, PTRHD1, PTPMT1, CHMP2A, KRT1, KRT9, HLA-C, DHRS4, SAMSN1, NDUFA6, AGPAT3, KRT14
